Paper: PMC8446660
Source: Rummagene, which extracts columns of genes from supplementary tables. Genes are given as human symbols even where the study used another organism, and not in the table's order.

Column: fonc-11-714598.nxml--Gene_name
Caption: real-time PCR system (Roche, Switzerland) using a SYBR Green PCR kit(Takara, Japan). All primers (**Table 1**)  Primer sequencePKM2LDHAGLUT1HK2MCT4ACTB
Genes (5): HK2, PKM, LDHA, SLC2A1, ACTB
